Paper: PMC2953797
Source: Rummagene, which extracts columns of genes from supplementary tables. Genes are given as human symbols even where the study used another organism, and not in the table's order.

Column: v1.xml-Table_1-Gene
Genes (15): CYP1A1, CYP1A2, CYP2B6, CYP2C19, CYP2C8, CYP2C9, CYP2D6, CYP3A4, CYP3A5, NR1I2, UGT1A1, UGT1A4, UGT1A6, UGT1A9, UGT2B7
